Paper: PMC11216402 (part 2 of 2)
Source: Rummagene, which extracts columns of genes from supplementary tables. Genes are given as human symbols even where the study used another organism, and not in the table's order.

Column: Supplemental_Table_S1.xlsx-2_DE_TFs-Mes_VS_Epi_Cell_Lines-GENE_ID
Genes (122): ARID3B, ASCL2, ASCL3, BATF, BATF3, BCL11B, BNC1, CDX1, CDX2, EBF1, EBF3, EHF, ELF3, ELK3, ERG, ETS1, FLI1, FOSL1, FOXA1, FOXA2, FOXA3, FOXJ1, FOXN1, FOXP2, FOXQ1, GATA4, GATA6, GRHL1, GRHL2, GRHL3, HIC1, HIF3A, HIVEP2, HLX, HNF1A, HNF4A, HOXA11, HOXD10, HOXD11, IRF6, IRF8, IRX1, IRX3, ISX, JAZF1, KLF1, KLF17, KLF5, KLF7, LIN28A, LTF, MITF, MKX, MLXIPL, MNX1, MSANTD3, MSC, MSX2, MYB, MYBL1, MYCN, MYRFL, NEUROG2, NKX6-1, NPAS3, NR1I2, NR3C1, NR4A1, NR4A2, NR5A2, OVOL1, OVOL2, PBX3, PDX1, PGR, POU2AF1, POU3F2, PRDM8, PRRX1, RFX8, RORA, RORB, RORC, RUNX2, SETBP1, SHOX2, SIM1, SIX2, SIX4, SMYD3, SNAI2, SOX2, SOX9, SP140, SPDEF, TBX15, TBX18, TBX4, TBX6, TCF21, ZBED3, ZBTB10, ZEB1, ZEB2, ZFHX4, ZFP57, ZFPM2, ZIK1, ZNF135, ZNF141, ZNF219, ZNF296, ZNF365, ZNF366, ZNF385D, ZNF418, ZNF451, ZNF549, ZNF626, ZNF671, ZNF677, ZNF697

Column: Supplemental_Table_S1.xlsx-2_DE_TFs-Mes_VS_Epi_Cell_Lines-GENE_SYMBOL
Genes (123): ARID3B, ASCL2, ASCL3, BATF, BATF3, BCL11B, BNC1, CDX1, CDX2, EBF1, EBF3, EHF, ELF3, ELK3, ERG, ETS1, FLI1, FOSL1, FOXA1, FOXA2, FOXA3, FOXJ1, FOXN1, FOXP2, FOXQ1, GATA4, GATA6, GRHL1, GRHL2, GRHL3, HIC1, HIF3A, HIVEP2, HLX, HNF1A, HNF4A, HOXA11, HOXD10, HOXD11, IRF6, IRF8, IRX1, IRX3, ISX, JAZF1, KLF1, KLF17, KLF5, KLF7, LIN28A, LTF, MITF, MKX, MLXIPL, MNX1, MSANTD3, MSC, MSX2, MYB, MYBL1, MYCN, MYRFL, NEUROG2, NKX6-1, NPAS3, NR1I2, NR3C1, NR4A1, NR4A2, NR5A2, OVOL1, OVOL2, PBX3, PDX1, PGR, POU2AF1, POU3F2, PRDM8, PRRX1, RFX8, RORA, RORB, RORC, RUNX2, SETBP1, SHOX2, SIM1, SIX2, SIX4, SMYD3, SNAI2, SOX2, SOX9, SP140, SPDEF, TBX15, TBX18, TBX4, TBX6, TCF21, ZBED3, ZBTB10, ZEB1, ZEB2, ZFHX4, ZFP57, ZFPM2, ZIK1, ZNF117, ZNF135, ZNF141, ZNF219, ZNF296, ZNF365, ZNF366, ZNF385D, ZNF418, ZNF451, ZNF549, ZNF626, ZNF671, ZNF677, ZNF697

Column: Supplemental_Table_S3.xlsx-IntOGen-DriverGenes_STAD_top10-Symbol
Genes (10): APC, ARID1A, CDH1, CDH11, ERBB3, KMT2D, KRAS, PIK3CA, SMAD4, TP53

Column: Supplemental_Table_S4.xlsx-Cluster_1_-_Immune-HLA-DRA
Genes (161): ACP5, ADAM28, AIF1, ANKRD44, AP1S2, ARHGAP24, ARHGDIB, ARL4A, ARPC1B, BANK1, BASP1, BCAS4, BCL11A, BCL2A1, BIRC3, BLK, BLNK, BTK, C1orf162, CAPG, CCL20, CCL3, CCR7, CD14, CD19, CD1C, CD22, CD37, CD40, CD44, CD48, CD52, CD53, CD55, CD68, CD69, CD72, CD74, CD79B, CD83, CD86, CHI3L2, CNN2, CORO1A, COTL1, COXFA4L3, CTSH, CTSS, CXCL2, CXCR4, CYB561A3, CYBB, CYTIP, DCK, ELF1, EVI2B, EZR, FCER1G, FCER2, FCGR2B, FCRL2, FCRLA, G0S2, GAPT, GCA, GPR18, GPR183, GPSM3, HBB, HLA-DMA, HLA-DMB, HLA-DOB, HLA-DPA1, HLA-DPB1, HLA-DQA1, HLA-DQA2, HLA-DQB1, HLA-DRB1, HLA-DRB5, HVCN1, IER3, IFI30, IL1B, IRF8, ITGB2, KYNU, LAPTM5, LAT2, LCP1, LDLRAD4, LIMD2, LITAF, LSP1, LST1, LTB, LY86, LY9, LYN, MAP3K8, MEF2C, METTL8, MNDA, MS4A1, MS4A6A, MS4A7, MYC, NCF1, NFKBID, NR4A1, NR4A2, ORAI2, PHACTR1, PIK3AP1, PLAC8, PLAUR, PLEK, PLEKHF2, PLIN2, PMAIP1, POU2F2, PRKCB, PTPN6, RALGPS2, RASGEF1B, RASGRP2, RCSD1, REL, RGS19, RHOH, RILPL2, RNASE6, RNASET2, S100A9, SCIMP, SELL, SERPINB9, SGK1, SKAP2, SKIL, SNAP23, SNX10, SP110, SP140, SPI1, SPIB, STK4, STX7, SWAP70, TAGAP, TCL1A, TLR10, TMEM156, TMEM243, TNFAIP8, TNFRSF13B, TYMP, TYROBP, UCP2, VPREB3, ZCCHC7, ZNF331

Column: Supplemental_Table_S4.xlsx-Cluster_2_-_Stomach-PHGR1
Genes (342): A2M, ACSL5, ACVRL1, ADCY4, ADIRF, AGPAT2, AGR2, AGR3, AKR1B10, AKR1C3, AKR7A3, ALDH1A1, ALDOB, ANPEP, ANXA10, ANXA13, ANXA2, ANXA4, AOC1, APLNR, APOA1, AQP1, ARHGAP29, ARL14, ASPH, ASS1, ATF3, ATP1B1, AZGP1, BCAM, BMPR2, C12orf75, C19orf33, C1orf54, C2CD4B, CALCRL, CAMK2N1, CARHSP1, CAV1, CAV2, CCND1, CD34, CD36, CD55, CD93, CDH1, CDH17, CDH5, CDHR2, CDHR5, CDKN1C, CEACAM5, CEACAM6, CFI, CHGA, CHGB, CISD1, CLDN15, CLDN3, CLDN4, CLDN5, CLDN7, CLEC14A, CLIC2, CLU, CNN3, COL15A1, COL4A1, COL4A2, COX7A1, COXFA4L3, CPE, CRIM1, CRIP2, CRYBA2, CTNNAL1, CXADR, CXCL12, CYP3A5, CYYR1, DMBT1, DSC2, DSG2, DSP, DST, ECE1, ECSCR, EDN1, EFNA1, EFNB2, EGFL7, EHD4, ELF3, ELK3, EMCN, EMP1, EMP2, ENPP2, EPAS1, EPCAM, EPHX1, ERBB3, ERLN, ERRFI1, ESAM, ETHE1, FABP1, FABP2, FABP5, FAM167B, FAM3B, FCGBP, FCGRT, FHL2, FLT1, FXYD3, GCNT3, GDF15, GHRL, GIMAP4, GIMAP7, GNAQ, GNG11, GNG12, GPR160, GPRC5A, GPX2, GSTA1, GTF2I, HEG1, HEPACAM2, HES1, HES6, HOPX, HPGD, HSD17B2, HSPG2, HTATIP2, HTRA1, HYAL2, ID1, IGFBP2, IGFBP3, IGFBP7, IL3RA, INSM1, ITGA6, ITGB4, JAM2, JUP, KCTD12, KDR, KLF3, KLF4, KLF5, KLK11, KRT18, KRT19, KRT20, KRT7, KRT8, LAMB3, LDB2, LGALS4, LIFR, LIMA1, LIMCH1, LIMS2, LIPH, LMO7, LPAR6, LUZP1, MAGI1, MAL2, MALL, MAOB, MAP1B, MAP1LC3A, MAP3K13, MAST4, MDK, MGLL, MGP, MGST1, MGST2, MISP, MMRN2, MPZL2, MS4A8, MT1E, MT1F, MT1G, MT1H, MTUS1, MUC13, MUC17, MYCT1, MYH14, MYO15B, MYO6, NCKAP1, NCOA7, NES, NFIA, NFIB, NHERF2, NICOL1, NNMT, NOSTRIN, NOTCH4, NPDC1, NQO1, NR0B2, NRP1, OCIAD2, OLFM4, PBX1, PCDH17, PCK1, PCSK1N, PDLIM1, PDLIM5, PERP, PFN2, PHLDA2, PI3, PIGR, PIK3R3, PKIB, PLAC8, PLS1, PLS3, PLSCR1, PLVAP, PMP22, PODXL, PON2, PPIC, PRAP1, PRCP, PRSS23, PRSS3, PSCA, PTPRB, PTPRG, RAB25, RAMP2, RAMP3, RBM47, RBP1, RBP2, RBP4, RBP5, RBP7, REG1A, REG4, RGCC, RNASE1, ROBO4, S100A10, S100A14, S100A16, S100P, S1PR1, SCG3, SCG5, SCGN, SCOC, SDCBP2, SERINC2, SERPINA1, SERPINB1, SERPINB6, SERPINH1, SEZ6L2, SFN, SI, SLC44A4, SLC67A1, SLCO2A1, SLPI, SMIM22, SNCG, SORBS2, SOX18, SOX4, SPARCL1, SPATS2L, SPINK1, SPINK4, SPINT1, SPINT2, ST14, STAP2, STARD10, STMN1, SYNPO, TACSTD2, TCF4, TEK, TFF3, TGFBR2, THBD, TIE1, TIMP3, TINAGL1, TJP1, TM4SF1, TM4SF18, TM4SF20, TM4SF4, TM4SF5, TMC5, TMEM176A, TMEM176B, TMEM204, TMEM45B, TMEM54, TMEM88, TNFRSF12A, TNFRSF1A, TNFSF10, TP53I3, TPM1, TPPP3, TRIM31, TSC22D1, TSPAN1, TSPAN13, TSPAN7, TSPAN8, TTR, TUBA1C, TUBB2A, UPP1, USH1C, VIL1, VWA1, VWF, WFDC2, WWTR1, YBX3

Column: Supplemental_Table_S4.xlsx-Cluster_3_-_Immune-CCL5
Genes (221): AAK1, ABI3, ABRACL, ACAP1, AKAP13, AKNA, ALOX5AP, ANXA1, APBB1IP, APOBEC3C, APOBEC3G, ARHGAP15, ARHGAP30, ARHGAP9, ARHGDIB, ARID5A, ARL4C, ARPC1B, BATF, BAZ1A, BCL11B, BIN2, BIRC3, BTG3, C1orf56, CAPG, CARD16, CCL20, CCL3, CCL4, CCND2, CCND3, CCR6, CD2, CD247, CD28, CD3D, CD3E, CD3G, CD40LG, CD44, CD48, CD52, CD53, CD6, CD69, CD7, CD8A, CD8B, CD96, CELF2, CKLF, CLEC2B, CLEC2D, CMC1, CMC2, CMTM3, CNN2, CNOT6L, CORO1A, COTL1, CREM, CST7, CTSC, CTSW, CXCR4, CXCR6, CYTIP, DEF6, DENND2D, DOK2, DUSP2, DUSP4, ELF1, EMB, ETS1, EVI2A, FMNL1, FOSL2, FOXP1, FXYD5, FYN, GABARAPL1, GALM, GATA3, GBP2, GIMAP2, GIMAP4, GIMAP5, GIMAP7, GLIPR1, GMFG, GNG2, GNLY, GPR171, GPR183, GPR65, GPSM3, GRAP2, GYPC, GZMA, GZMB, GZMH, GZMK, GZMM, HCLS1, HCST, HOPX, ICA1, ICOS, IFI16, IKZF1, IL2RB, IL2RG, IL32, IL7R, ITGB2, ITM2A, KLRB1, KLRD1, LAG3, LAPTM5, LAT, LBH, LCK, LCP1, LCP2, LDLRAD4, LIMD2, LIMS1, LPXN, LRRFIP1, LSP1, LTB, LYST, MAF, MAP3K8, MBP, MGAT4A, MYO1F, MYO1G, NDFIP2, NKG7, NR3C1, NR4A2, ODF2L, OXNAD1, PCSK7, PDE4D, PHLDA1, PPP1R18, PRF1, PRKCH, PSMB9, PTGER4, PTPN22, PTPN7, PTPRC, PYHIN1, RAB27A, RAB8B, RAC2, RAP1A, RAP1B, RASAL3, RASSF5, REL, RGCC, RGL4, RGS1, RGS10, RHOF, RHOH, RILPL2, RNF213, RORA, RPS4Y1, RUNX3, S100A4, SAMSN1, SASH3, SH2D1A, SH2D2A, SH3BP1, SH3KBP1, SIGIRR, SIRAL2, SIRPG, SIT1, SKAP1, SLA, SLC38A1, SPN, SPOCK2, SPRY1, STAT4, STK17B, STK4, SYTL3, TAGAP, TBC1D10C, TCF7, TIGIT, TIPARP, TMIGD2, TNFAIP3, TNFAIP8, TNFRSF18, TNFRSF1B, TNFRSF25, TNFRSF4, TRAF3IP3, TRAT1, TTC39C, UCP2, WIPF1, XCL2, YAF2, ZAP70, ZC3HAV1, ZNF331

Column: Supplemental_Table_S4.xlsx-Cluster_4_-_Immune-MZB1
Genes (62): A1BG, ANKRD28, CCR10, CD27, CD38, CD79A, CDKN1A, CISD2, CREB3L2, CYBA, DERL3, DNAJC1, DUSP5, EAF2, FCRL5, FKBP11, FOS, FOSB, GADD45A, GLCCI1, GLRX, GNG7, HSPA13, HSPA6, ICAM2, ICAM3, IFNAR2, ISG20, JSRP1, KCNN3, LY96, MANEA, MEI1, NANS, NUCB2, PAIP2B, PDK1, PIM2, PNOC, POU2AF1, PRDM1, QPRT, RAB30, RGS1, SDC1, SIK1, SIL1, SLAMF7, SPAG4, SPATS2, SPINK2, TAPBPL, TASL, TIFA, TMEM107, TNFRSF17, TOR3A, TPD52, TPST2, TRIB1, ZBP1, ZBTB38

Column: Supplemental_Table_S4.xlsx-Cluster_5_-_Stomach-PGC
Genes (240): AADAC, ABCC3, ABLIM1, AGR2, AGR3, AKR1B10, AKR1C3, AKR7A3, ALDH1A1, ALDH3A1, ANG, ANKRD22, ANXA10, ANXA2, ANXA3, ANXA4, AP1M2, AQP5, ASL, ASPH, ATP1B1, ATP8B1, AZGP1, BACE2, BCAS1, BCL2L15, BPIFB1, C12orf75, C16orf89, C19orf33, C6orf132, C6orf58, C9orf152, CA2, CA9, CAPN8, CCND1, CDC42EP1, CDC42EP5, CDCA7, CDH1, CEBPD, CENPV, CERS6, CKMT1B, CLDN18, CLU, COMTD1, CRB3, CREB3L1, CTSE, CXADR, CXCL17, CXCL2, CXCL3, CYP2S1, CYP3A5, DDAH1, DEGS2, DHCR24, DSG2, DSP, DUOX2, EFNA1, ELF3, ENAH, EPCAM, ERBB3, ERLN, ERN2, FAM3B, FAM3D, FAR1, FBP1, FCGBP, FERMT1, FHL2, FMOD, FOXA3, FOXQ1, FUT2, FUT9, FXYD3, GALE, GALNT3, GALNT6, GALNT7, GATA6, GATM, GDF15, GKN1, GKN2, GMDS, GP2, GPRC5A, GPRC5C, GPX2, GSTA1, GSTM3, GSTO2, HEBP2, HES1, HMGA1, ID1, IER3, IGFBP2, IMPA2, IQGAP2, ITGB4, JUP, KCNE2, KCNE3, KDELR3, KLF4, KLF5, KRT18, KRT19, KRT8, KRTCAP3, LAD1, LAMB3, LCN2, LGALS4, LGALS9, LIMA1, LIPF, LIPH, LSR, LTF, LYZ, MAL2, MECOM, MGST1, MGST2, MIA, MLPH, MMP1, MMP7, MPST, MSMB, MT1E, MT1G, MT1M, MUC1, MUC5AC, MUC5B, MUC6, NANS, NPDC1, NQO1, NR2F6, NUDT8, OCIAD2, OLFM4, ORM2, PDIA2, PDZK1IP1, PERP, PGA3, PHLDA2, PI3, PIGR, PKP3, PLLP, PPIC, PPP1R1B, PRR15L, PRR4, PRSS3, PRSS8, PSCA, PTGR1, RAB25, RAB27B, RASSF7, RBM47, REG1A, REG3A, RNASE1, RPS27L, S100A10, S100A14, S100A16, S100P, SCNN1A, SDCBP2, SELENBP1, SERINC2, SERPINA1, SERPINB1, SERPINB6, SFN, SH3BGRL2, SH3YL1, SLC12A2, SLC35A3, SLC40A1, SLC44A4, SLPI, SMAGP, SMIM22, SORD, SOX9, SPATS2L, SPDEF, SPINK1, SPINT1, SPINT2, ST14, ST6GALNAC1, STARD10, STEAP1, SUCLG2, SULT1C2, TACSTD2, TCEA3, TCN1, TESC, TFF1, TFF2, TFF3, TK1, TM4SF1, TMC5, TMED3, TMEM54, TMEM97, TMEM98, TMPRSS2, TPM1, TRNP1, TSPAN1, TSPAN13, TSPAN8, TUBA1C, UGDH, VSIG1, VSIG2, WFDC2, ZG16B

Column: Supplemental_Table_S4.xlsx-Cluster_6_-_Fibroblast-LUM
Genes (483): A2M, AAMDC, ABCA8, ABI2, ABI3BP, ACTA2, ACTG2, ADAMTS1, ADAP2, ADH1B, ADIRF, ADM, AEBP1, AGT, AKAP12, ALDH1A3, ANGPT2, ANGPTL2, ANTXR1, ANXA2, APCDD1, APOD, APOE, ARHGAP29, ARHGEF17, ARID5B, ARMCX1, ASPN, ATP2B4, AXL, BCAM, BGN, BICC1, BMP1, BMP4, BST2, C11orf96, C1QTNF1, C1QTNF2, C1R, C1S, C1orf21, C1orf54, C2, C3, CALD1, CAMK2N1, CAMTA1, CARHSP1, CAV1, CAV2, CBX6, CCDC102B, CCDC3, CCDC80, CCL11, CCL2, CCND1, CCND2, CD248, CD302, CD36, CDH11, CDH13, CDH6, CEBPD, CFD, CFH, CFL2, CHD9, CHI3L1, CHN1, CISD1, CLEC11A, CLMN, CNN1, CNN3, COL12A1, COL14A1, COL15A1, COL18A1, COL1A1, COL1A2, COL3A1, COL4A1, COL4A2, COL4A5, COL5A1, COL5A2, COL6A1, COL6A2, COL6A3, COX4I2, COX7A1, COXFA4L2, CPE, CPED1, CPM, CPQ, CRIM1, CRIP1, CRIP2, CRISPLD2, CRYAB, CSPG4, CSRP2, CTHRC1, CTSC, CTSF, CTSK, CTSL, CTSO, CXCL1, CXCL12, CXCL14, CYBRD1, CYGB, DAB2, DCN, DDR2, DIO2, DKK3, DLC1, DMD, DMKN, DPT, DST, EBF1, ECE1, ECM1, ECM2, EDIL3, EDNRA, EDNRB, EFEMP1, EFHD1, EGFL6, EHD2, ELN, EMID1, EMILIN1, EMP2, ENAH, ENHO, EPAS1, EPB41L2, EPHX1, EPS8, ESAM, EVA1B, F10, F2R, F3, FABP4, FAM114A1, FAM13C, FAM162B, FAM20C, FARP1, FBLIM1, FBLN1, FBLN5, FBN1, FCGRT, FERMT2, FGF7, FHL1, FHL2, FIBIN, FILIP1, FILIP1L, FKBP10, FKBP7, FMO3, FN1, FOS, FOXF1, FOXF2, FOXS1, FRZB, FSTL1, FXYD1, FXYD6, GBP1, GBP2, GEM, GGT5, GJA1, GJA4, GJC1, GLT8D2, GNAI1, GNG11, GNG12, GOLIM4, GPC6, GPX3, GPX8, GSTA4, GSTM3, GTF2H5, GUCY1A2, GULP1, HAAO, HEBP1, HES1, HES4, HIGD1B, HNMT, HSD17B2, HSPB2, HSPB6, HTRA1, HTRA3, ID4, IGFBP3, IGFBP5, IGFBP6, IGFBP7, IL1R1, IL34, ISLR, ITGA1, ITGA7, ITGAV, ITPRIPL2, JAG1, KANK2, KCNE4, KCNJ8, KCNMB1, KCNS3, KITLG, KLHL23, KNOP1, LAMA4, LAMB1, LAMB2, LAMC1, LBH, LGI4, LIMS1, LMCD1, LMOD1, LOX, LOXL2, LPP, LRP1, LRRC32, LSAMP, LTBP1, LTBP2, LTBP4, LURAP1L, MAP1B, MAP1LC3A, MAP3K7CL, MAP7D3, MCAM, MEF2C, MFAP4, MFGE8, MGLL, MGP, MMP1, MMP11, MMP14, MMP2, MRC2, MRGPRF, MSC, MSRB3, MT1M, MXRA5, MXRA8, MYH11, MYLK, MYO1B, MYO1C, NBL1, NCKAP1, NDN, NDRG2, NDUFAF4, NEGR1, NEURL1B, NEXN, NFASC, NFIA, NFIB, NID1, NNMT, NOTCH3, NOVA1, NR2F1, NR2F2, NREP, NSG1, NTN4, NUDT4, NUPR1, OAF, OLFML1, OLFML2A, OLFML3, OSBPL1A, P4HA2, PAG1, PALLD, PAMR1, PAPPA, PARVA, PBX1, PCDH18, PCOLCE, PDE1A, PDE5A, PDGFA, PDGFD, PDGFRA, PDGFRB, PDK4, PDLIM1, PDLIM2, PDLIM3, PDLIM4, PDLIM5, PDLIM7, PDPN, PEAK1, PFN2, PGF, PHACTR2, PHLDA1, PHLDA2, PHLDB1, PITX1, PLAC9, PLAT, PLAU, PLEKHA5, PLEKHH2, PLK2, PLN, PLOD2, PLS3, PLXDC1, PLXDC2, PMEPA1, PMP22, PODN, PON2, POSTN, PPIC, PPP1R12B, PPP1R14A, PRKAR2B, PRKG1, PROCR, PROS1, PRR16, PRRX1, PRSS23, PSD3, PTCH1, PTGDS, PTGIR, PTGS1, PTK2, PTN, PTP4A3, PTPRG, PTPRS, PXDN, RAB31, RARRES2, RASL12, RBFOX2, RBMS1, RBMS3, RBP1, RBPMS, RCAN2, RCN1, RCN2, RCN3, RERG, RERGL, RGS10, RGS16, RGS5, RHOBTB3, RIN2, RND3, ROCK1, RPS6KA2, RUNX1, RUNX1T1, S100A4, SDC2, SELENBP1, SEMA5A, SERPINB6, SERPINE2, SERPINF1, SERPING1, SERPINH1, SERPINI1, SGCA, SGCB, SGCE, SGIP1, SLCO3A1, SLIT3, SMARCA1, SMOC2, SMPDL3A, SNAI2, SNCG, SOCS3, SOD3, SORBS2, SOX4, SPARCL1, SPATS2L, SPON2, SPRY1, SPTSSA, SRPX, SSPN, SULF1, SVIL, SYNPO2, TBX2, TCEAL7, TCF21, TCF4, TDO2, TFPI, TGFB1I1, TGFBI, THBS1, THY1, TIMP2, TIMP3, TINAGL1, TM4SF1, TMEM100, TMEM119, TMEM176A, TMEM176B, TMEM204, TMEM47, TMEM98, TNC, TNFRSF12A, TNFRSF1A, TNS1, TNS3, TNXB, TPM1, TPPP3, TRPA1, TSC22D1, TSHZ2, TSPAN12, TSPAN4, TUBB6, TUSC3, TWSG1, UACA, UTRN, VASN, VCAM1, VCAN, WFDC1, WLS, WNT5A, WWTR1, YAP1, YBX3, ZEB2, ZFHX3
